Paper: PMC9357016
Gene lists read by software from the paper's tables and supplementary files (Rummagene). Names were converted to human gene symbols, whatever the organism studied; row order is not kept.

Column: 41467_2022_32283_MOESM5_ESM.xlsx-Fig_2i-Unnamed_3
Genes (5): CD52, ICOS, CTLA4, PDCD1, CD27
